Paper: PMC8590208
Source: Rummagene, which extracts columns of genes from supplementary tables. Genes are given as human symbols even where the study used another organism, and not in the table's order.

Column: 12885_2021_8931_MOESM2_ESM.xlsx-Sheet1-Supplementary_table_2_The_correlation_between_genes_in_the_yellow_module_and_the_degree_of_immune_cell_infiltration; 12885_2021_8931_MOESM1_ESM.xlsx-Sheet1-Supplementary_table_1_The_differentially_expressed_genes_in_yellow_module
Caption: revealed that yellow, the module with the highest correlation, contained 158 DEGs, consisting of **2**  Additional file 2: Supplementary Table 2. The correlation between genes in the yellow module and the degree of immune cell infiltration
Genes (154): ADAMTS1 ADM ADO AQP1 ATF3 ATXN7 BCL2A1 BHLHE40 BIRC3 BMP5 BTG1 BTG2 C5AR1 CCL19 CCL2 CCL5 CCL8 CCN1 CCNH CCNL1 CD48 CD55 CD69 CD83 CDKN1A CEBPB CEBPD CH25H CLK1 COL4A3 CREM CSRP2 CXCL14 CXCL2 CXCL3 CXCL8 CXCL9 CXCR4 CYTIP DUSP1 DUSP2 DUSP5 DUSP6 EDN1 EGR1 EGR2 EGR3 EIF1 ETS2 FAM53C FHL2 FOS FOSB FOSL1 FOSL2 FRY GADD45B GBP2 GCH1 GEM GPR183 GPRC5A GSDME GTF2B GZMK H2BC15 HBEGF HOMER1 ICAM1 IER2 IER3 IER5 IFI27 IFRD1 IL1B IL2RG IL4R IL6 IL7R IRF1 IRF7 IRS2 ISG15 ITPKC JCHAIN JUN JUNB KDM6B KLF2 KLF6 LMNA MAFF MAT2A MCL1 ME3 MICAL1 MICALL2 MSX1 MX1 MYC NEDD9 NFIL3 NFKBIA NNMT NR4A1 NR4A2 NR4A3 PDE4B PDGFRA PGAP1 PIGA PIM1 PIR PLAUR PLK3 PPP1R15A PRPH PTGS2 RANBP2 RBM7 RGS1 RGS16 RGS2 RHOB RND1 RRAD RUNX1T1 S100B SAT1 SATB1 SGCG SGK1 SLC20A1 SLC2A3 SLC7A5 SOCS2 SOWAHC SRSF7 STARD7 TAP1 TDP2 TIPARP TNFAIP3 TNNT2 TPPP3 TRIB1 TSC22D2 WARS1 WWC3 ZFAND5 ZFP36 ZNF10 ZNF331 ZNF652

Column: 12885_2021_Article_8931.nxml--Gene
Caption: regression analyses showed CXCL8 and MYC might be prognostic biomarkers for meningioma patients (Table **1**)  The univariate and multivariate Cox regression analysisHRCXCL8MYCCXCL2CXCL3TNFAIP3FOSL1HIST1H2BNBCL2A1SLC2A3
Genes (10): BCL2A1 CXCL2 CXCL3 CXCL8 FOSL1 H2BC15 HR MYC SLC2A3 TNFAIP3
